Source: Rummagene, which extracts columns of genes from supplementary tables. Genes are given as human symbols even where the study used another organism, and not in the table's order.

Genes (2459): PDE9A, ZSCAN23, RAI2, ERAP2, GET3, CHPF, R3HDM4, HEXIM1, TXNRD1, TGM2, GOLPH3L, ADAM22, ABCC8, EBF3, ATP5MC2, ABCA12, TAPBPL, MDN1, OFD1, SLC1A1, UGT2B11, LRRN1, EGFL8, STAC, MANEA, PDLIM5, OPRK1, PARP1, MET, NFKBIZ, SLC44A4, CD302, ZG16B, PROCR, SLC51A, SESN3, CNKSR3, PCNX1, RGS22, TNFRSF10D, RIMKLB, PLA2G4B, LRP11, PREB, FCHSD2, MSH5, TENM2, PDE4D, ACSL6, GLMP, OSGIN1, VGF, RPS6KA2, TRMT61A, TNFRSF18, ITPKC, NDUFS8, SNX15, RCN3, TMPRSS11E, MCTP1, TNFSF15, ANKRD34B, FDFT1, HPGD, TXNIP, SEMA3B, NUDT17, NBPF14, CRELD1, ST3GAL5, C1orf210, GNB4, PCDHGA3, CDKN3, TMPRSS13, SARM1, PIMREG, BANF1, ATG101, KCNIP2, BBC3, PXDN, PDIA6, SND1, ARG2, KCNN2, PLCH1, MGAT5, CCDC9B, PEG3, THAP4, P2RX7, CACNA1G, TAS2R30, GABRA2, RDH12, CDK6, RPS6KB2, ZDHHC12, TMTC2, PCSK4, PDCD6, SMCO4, TLL2, RANBP3L, IMPDH1, GABBR1, ARF1, CEMP1, SUMO4, PAQR5, TXNL4B, TECPR1, FAM111B, TPM2, HYPK, RPLP2, PQBP1, PLCB4, CHRNA3, RTN4RL1, BTG1, AP1S3, OVOL1, WNT10A, GSAP, DSC3, TSPAN2, SDHAF1, PTPRS, UBE2C, PDE6B, GLRX2, TMEM138, ADRB2, SLC16A3, TBC1D32, CDC20, FAXC, PNMA3, MTHFD2L, ADCY7, C2orf76, PABPN1, TOP6BL, RPL21, CFAP251, TMEM163, SGK1, AAMP, KRTCAP2, TMEM144, FAM13A, ALS2CL, EEF1D, SSR3, CENPN, MAST1, GGT7, FXYD5, PKN1, PGGHG, MT-ND6, SDR9C7, LTBP4, STXBP5L, S1PR3, SLC4A9, SLC25A23, CCNL2, LPCAT4, THAP11, RPS27, SLC5A3, MNMIP1, TMEM116, MTHFD1L, SLC26A1, AGAP9, TNFRSF19, SYNE1, CACNB2, LONP1, INSIG1, CTSC, DEF6, RANGRF, TPBG, DUSP1, LAMB2, PRR3, TFPT, GPER1, LYRM2, UBR5, CARS1, UNKL, MRPS2, ACP3, TMEM131L, TCIM, ZNF334, SNRPA, GLG1, ENO2, ADAM11, CENATAC, BAIAP2, PET117, PLA2G6, TRIM5, ESYT3, MTMR9, UNC80, MANBA, PKHD1L1, CLN3, ANTXR1, NAIP, COL3A1, COLEC12, UACA, IDH1, TMEM132A, SCART1, CHRNA5, RASA3, FHL2, HSPB8, GLUD1, MMP7, TMEM45B, CFAP99, HSPA4L, P3H3, PASK, MUS81, PLPP5, EIF3I, SSNA1, DOCK3, MED17, WDR18, NBEAL1, EFNA5, ANKS1B, LRMDA, MRPS18A, TMEM59, LEF1, CCNB1, BTD, UFM1, C16orf96, PPP2R2C, CASP10, ZNF519, ADCK2, EDN1, HSPG2, SLC4A4, BLVRB, F2R, PLCXD3, HSPA5, MAGEA1, SPG7, ARL17A, RNF207, HOMER2, CHAC1, GAS2, IQGAP3, LAMTOR5, DAPK2, ATOX1, SIAH2, MACF1, SLC9A7, SERINC2, TAF13, LACTB, TTC28, UBE3B, THRSP, MPC2, MCC, CCDC191, MAML3, COMT, APCDD1, IL17RB, CKS2, SRF, C6orf52, RPL10L, RHOBTB3, JCAD, PDRG1, LYST, ANGPT2, NIBAN2, C1QTNF6, BMF, OBSCN, COL4A4, FZD8, PRPF3, ABCB5, HFE, NLGN2, RAB39B, SCOC, DBP, CYP51A1, TMEM210, CBLN2, RAG1, SYNGR1, STUB1, KCP, IL17RD, LRRC8C, ABHD17C, PCDHB10, ELAPOR1, WNT5A, PIERCE2, SEC13, RLN1, CSMD1, FMNL1, OSBPL6, PIK3R1, DHX58, PPARD, SYT17, DRAM1, CATSPERG, FRMPD2, FAM151B, SLC45A3, LGALS8, CHD9, ARHGAP28, C12orf75, NOS3, GBP2, VWDE, INPP5K, ROBO1, PDPR, PCDHGB6, BTN2A2, MMADHC, RNPC3, EIF1, WSB2, SYNGR3, FTH1, NCBP2L, MVD, CFAP69, PFDN2, DNAH7, ALPK3, LRRC8D, DHCR7, SIX4, CLIC4, MACROD1, ACSM3, SLC13A3, GSR, APRT, MAP1B, ARHGAP9, DSE, LAD1, TRADD, WDR1, RABAC1, NEO1, SEC31B, LRRC59, LYSET, COQ10B, EML5, SYNJ2, MAK, ALOX15, NNMT, VEGFB, IDH2, LDLR, OAZ3, ZFAND2A, CHCHD2, IRAK1, RASSF7, MTBP, TUBA3D, MDK, GSDMD, MACROD2, KLB, KLK3, GBE1, FLYWCH1, IFT57, CENPA, INKA2, IPPK, CTSS, MRNIP, ATP5MC1, PEBP1, CDCA2, ANKRD44, CNDP2, POLR2L, PSMB6, ZNF711, KPNA5, ACTB, PLEKHG5, TMEM125, PLCL2, MXD1, SNU13, SNAI2, ITPR1, SPATS2L, MMP13, UQCRQ, SEC24D, HLA-B, CCNB1IP1, HSPB1, SYTL5, UAP1, OCLN, KDELR2, MAN2C1, EFNB3, PPFIA4, SULF2, SLC7A11, HIGD1A, RRS1, LIFR, RASSF2, NIPSNAP3B, GLRX5, DPP4, COPE, PDXDC1, MAD2L1BP, RB1CC1, GUCY1A2, RPS27A, ADAM7, SLC24A3, SLFNL1, PCDHGB3, NIPSNAP3A, IGSF9, UBALD2, PSMD13, ADAM2, NHERF2, TAFA4, HIGD2A, VIPR2, COL16A1, RPP21, EMC1, PSMD5, DZIP1L, SEMA5A, TST, CDYL2, EEF1AKMT4, GOLGA8A, GPA33, RPS19, GAB1, CLTB, GATA4, OSR2, FLNB, NSMAF, MED8, PCDHGA4, EME2, SERTAD4, ANKRD31, SRCIN1, CES4A, SEC23B, PIM1, BDKRB2, SESN2, TMEM266, CLU, GPC4, ABAT, NLGN1, PLB1, RGS11, ARFGAP3, ZNF514, IL11RA, QTMAN, HCN2, PACRG, ANAPC13, TNNT1, MGMT, NINL, ADH1C, RUSC1, RTEL1, IFI44L, BBS10, GOT1, INTS5, SGCB, NCKAP5L, GBP1, ELF5, ELOVL2, RIPK4, ARHGAP29, PEX39, CEP55, PYCR1, CTSF, SS18L2, TMEM63A, PLA2G4D, C5orf15, LCP1, WBP2, BLOC1S4, PTGR1, STUM, SHC2, SLC2A12, TGFBR3, MPST, NCAM2, SUSD4, DUOXA1, CAP2, NF1, SLC12A6, PEX10, AGTRAP, PWWP2B, ST8SIA4, UGT2B15, KLF4, SPATA1, SMARCC2, TNS2, TET2, SIDT1, CES3, EFEMP2, ZNF326, ACOT2, NAV3, DNAJC18, EAF2, SAP30, TRIM11, CERK, USP11, CFHR3, MBOAT2, ZNF165, OLFM2, COL6A2, MYL9, VAMP7, PCED1B, NADK, PIR, C1GALT1C1L, DNAAF9, PLLP, CEBPB, EGF, MDH1B, MARCHF1, ACSF2, TXNDC17, APEX1, LTF, PCK2, PLPP2, ATF5, TRPM8, MARS1, MANF, VPS13C, APH1B, PDAP1, LRP3, PROX1, NLRC5, GPC1, UCHL3, TOM1L2, BICDL1, C1orf122, ATP2B1, NDUFB10, PNISR, RAPGEF5, SH3PXD2A, TWIST1, USP49, ASPHD1, MRFAP1, IKZF2, STAC3, ARF4, HSF1, MME, DBI, HSD11B2, RPS29, PTTG1, RNH1, NPHP3, GARIN5A, NAGS, SURF2, NMT1, TUFT1, TRIO, XNDC1N, WDR81, EXOSC6, OAT, COLQ, SLC40A1, RFX3, SP140L, HERPUD1, JAK2, EDN2, ATG13, MSRB3, MAPK15, NOVA1, SFI1, IL27RA, LTN1, USP54, ITGA2, EPN3, FADS1, AUTS2, PMAIP1, ADM2, ESRRA, RPUSD4, CPEB4, FBXW5, SNAI1, C12orf57, ARHGEF3, SERF2, MATN2, FHIT, TARS3, STYXL1, DYNLL2, PEG10, SLC38A9, OSBP, RPS16, NEB, BET1, STK40, BHLHA15, NOP2, KLHL13, ALMS1, HMOX1, ARHGEF26, COL12A1, TPRN, SELENOW, MICAL3, FSD1L, GPLD1, SECTM1, JUNB, GPR156, DOP1A, IL4R, IGSF3, AZIN2, NXPE1, CEACAM5, ARHGAP20, KCNQ1, OR51E2, SCNN1B, STXBP6, SLC44A5, SLC7A2, MYOF, MFHAS1, RPP25L, INPP5B, GMPPB, AMIGO2, SLC3A2, CAMK2N2, GTSE1, WARS1, PLAC1, EVC, MYL12A, CD83, MVK, LDHD, TBX6, PLEKHH2, EPHB4, CADM1, RAPGEF4, PFKP, PLIN4, KCNJ3, GUCD1, KIF3C, SPTB, KMT2A, SI, NAA20, LIG1, NPY1R, FJX1, FOS, SPINK8, PKP1, LFNG, NRG3, PCDHGA8, UQCC4, DIAPH2, SDC2, PARP8, PGP, TMC4, VARS2, IRAK2, ST3GAL3, GALE, KANK1, RASD1, TCTA, ZIC5, SLITRK3, KRT14, SLC5A2, OSBPL5, LOX, SLC39A3, STEAP2, NFKBIB, MERTK, BAG3, AMIGO1, FAM110C, NOCT, CTTNBP2NL, PDIA2, KCNK5, TNIP2, AURKAIP1, SPTLC3, GPT2, MAP3K12, TWSG1, RBM14-RBM4, HMGCS2, ANTXR2, AARSD1, CDR2, VWA7, APOL1, MMAB, KDM3A, CYP2J2, NIBAN1, ELOVL5, UGT2B17, PLA2G5, RPL8, KCNIP3, MFGE8, CSF1, EVL, INPP4B, SERTAD1, CELF4, DYRK3, MARCHF2, MFSD8, FOXM1, COBLL1, DLGAP5, DGKB, OR51E1, LAT2, ST6GALNAC1, ERVMER34-1, NDUFB2, CCDC85B, TMEM67, PRKD1, SIX5, TANC2, MATR3, LIMCH1, HLA-DPA1, ISG15, PMEPA1, PLOD2, CYSTM1, SOX9, PCDHGB5, NQO1, LMNA, YJEFN3, ATP8A1, ROMO1, S100A13, SPDYA, ZNF827, IMPA2, GPHRB, MLXIPL, PAM, PARP14, PAQR8, JUND, KCNU1, PITPNM3, COPG1, H2BC14, LAMC3, RERE, PGM3, SYNC, PLA2G2A, GNPNAT1, ZNF48, MYRF, SBNO2, NPEPL1, RAET1G, WNT2B, LOC124900372, CFL1, HRAS, LAMC1, LENG9, ZNF483, TPD52, BCAT2, RRP12, ABHD11, MAF, KCNJ2, RNF187, JAK1, TIMP2, GJB1, CSTA, STARD10, SESN1, NOXRED1, PCDHGB4, KDM6A, SH3YL1, LAGE3, LAMB1, GCAT, ADAMTS20, MLLT11, SPATA2, FARP1, MAP2K1, SEMA4G, ABCA1, BRI3, ANKRD62, TRMT112, APP, MAZ, ALDH1A3, C5orf46, PPFIBP2, NUCB2, ZNF697, STS, TMEM234, SCYL1, HGH1, SEC61A1, KCND3, NAV1, IL32, LSS, CCL5, MARCHF6, NABP1, PCDHB13, TRAF5, PRH1, RNF223, SREBF2, SLC9B1, IL36G, MRPS12, ROBO3, PCDHGB2, TMEM38B, ATP6V0D1, CLEC2D, EIF2S2, RNF213, UNC13A, CAPN3, TIMM44, SHC1, DDB2, AIDA, MBNL2, HAGHL, ATP5MK, VPS13A, IQUB, ENTREP2, FNDC4, TAS2R20, CRACR2A, SBF1, RAB3IL1, NOX5, SAPCD1, ANKRD16, MPHOSPH6, PTPA, EIF5A, PIPOX, USP12, HOXB13, MRPL58, TMEM267, EXOSC5, TTLL3, OSMR, SLC9A5, SULF1, LGALS3BP, FAT1, DPP3, ETNK2, ABCC4, HSD17B10, MYL12B, ASIC1, BAK1, TOX3, HPS1, STYXL2, NARS1, SLC6A6, OR5B2, C2orf92, MRPS33, KIF12, STOX1, FAM219A, WDFY3, MDH2, URM1, ZMYND10, DET1, ABTB1, PTGER3, FCGRT, BICD1, IMP4, GOLGA8B, CDC6, MAN1C1, ENPP4, ACKR3, PRKN, MEAF6, PCDHB12, SUN2, NDRG1, C3orf52, MRPS15, TMPRSS6, PSMA2, ADM, DHCR24, IL1RAPL1, SERPINB5, ANKRD36C, NFKBID, KLK15, DLL1, MON1B, COQ8A, WDR27, CAPRIN2, ABHD1, CPT1B, NETO1, HERC5, PPM1E, TMEM208, MYO7A, CRYL1, CRISPLD1, UGDH, PCDHGA11, MXRA7, MYL6, TMEM129, P4HA1, FAM227A, CDH24, NELL2, PTPN14, DNAH5, NACA, SVIL, NAPA, MYLK, TAF9, PSMA3, LUZP2, DSEL, FICD, STON1, CREBZF, FGD1, SRM, HES1, MID1IP1, LTBP1, G6PD, RNF10, COX8A, CEBPG, TCF4, LRRC3, MAP2, FYB2, PCDHB3, SYTL2, RICTOR, ZBTB34, SEZ6L2, MMP16, RPL28, EHD1, HS6ST2, PNKP, EGLN3, ID1, UBAP1L, ERV3-1, EHD4, PPP1R15A, FUOM, NDUFV2, POLR2J3, PIK3IP1, OGT, PSEN2, CMC2, CARF, PDLIM3, MCF2L, ATG9B, IRX3, DNM1, MAPK6, ARK2C, FAM89B, GRAMD1C, FRK, AMOT, ZNF462, CHST12, JDP2, KMT2C, TSR3, GSTA1, C1QL4, SYNE4, ATP2B4, PROM2, GADD45B, PAG1, RPS12, COLGALT2, ZNF446, GGPS1, PCDHGA12, SPA17, PTPRH, BDH2, CCNYL1, EXPH5, AKR1C1, UBA7, PTK7, HEBP2, CHRD, TAS2R31, ACTA2, FBLN2, BRCA2, RUFY4, TLL1, PTRH1, CD274, REG4, PC, MLX, COL6A1, TSPAN3, YARS1, CHRNA2, GPR21, BARD1, SNX22, SLC1A4, ARSG, SEMA6C, RPS28, KASH5, TSPAN8, MAN1A1, COPRS, ITPR3, BRWD3, ZDHHC15, STC2, PALM, DUSP3, DAAM2, FBXO46, MAP2K6, NFATC4, RPS21, COX7A2L, ACVR2B, PPDPF, CEBPA, CHMP1A, CCNB2, PROSER2, MIA3, RASSF3, RNF31, USP34, WIPI1, P4HA2, SLC44A1, MT-CO2, EGLN2, B3GNT4, NKX3-1, CGN, RCC1L, CPLX1, SLPI, IGFBP5, AADAT, SHMT2, DPH2, TAS2R3, SPAG8, HSD17B8, KIAA1549, SLC38A6, HLA-A, F3, DENND2B, MIEN1, NRXN2, CHRM3, CCDC88B, CAMK1D, GMPPA, MAST4, TMEM47, MYH9, KDM5A, TTC14, EPHB2, ITGA2B, KCTD15, USP51, SDC4, TRPM2, ZNF593, ABCG1, CDRT4, COMMD5, TWF2, FBXO2, PRRT3, BIRC6, SARS1, ANKRD36, SPART, TCF7L2, ME1, MYB, RNLS, RUNX2, CNTNAP2, EPDR1, CDK14, SMOX, ECI1, CLK4, SEMA3C, CKMT1B, LRRC31, STOX2, ENOPH1, PARD3B, CDH3, SMDT1, CPNE7, GCLM, KRT20, TP53INP2, TMEM62, LRP4, CRYBG3, GPM6B, ACTG2, MBD5, CENPX, DEGS1, CLEC11A, ATG16L2, FDPS, SLC16A10, TUT4, H2BC26, DHPS, CORO1B, RALGDS, CCNJL, DTX3, POLR2E, HLA-DMA, EPHX4, HIBCH, ANK3, CDK5R1, PRKG2, TAOK3, CNNM1, PCDH11X, SLC25A27, SQSTM1, AGO4, GALK2, TTN, DIPK2B, CNN2, CLK1, ZNF358, LAPTM4B, RPL36A, PLK1, CCDC69, MRPL38, ARHGAP31, PNMA2, ZNF410, ST6GALNAC5, C1orf116, JOSD2, CP, PFN1, NOC4L, ZFPL1, B4GALNT3, TMEM121B, TRABD2B, GRPEL2, PARD3, ANKRD2, GLIS2, CACHD1, POTEI, RUNDC3B, TMPRSS2, ARMC5, FMC1, CATSPER2, SHF, ZBTB10, CPT1C, CYP4F11, ACTR3, SEMA4C, H3C1, ROR2, TSPAN31, CPLANE1, SNAPC2, NRP1, ZNF608, LRBA, SMIM20, ITGB2, CCDC17, ESPN, SHCBP1, ZC3HAV1, FN1, IL6ST, CD4, FECH, DDX49, SLC46A1, FOSB, PTPRB, PCDHB16, ENDOD1, SYT1, FBLN7, PLOD1, POMP, CERS4, TLR5, GDPD5, P4HB, ITGB6, PCYT2, ADORA2B, NFE2L3, TMEM229B, FRMD3, ALDH4A1, IQCN, MAPK10, IDI1, CCNB3, EFCAB13, CLHC1, POLR2G, DDX54, SLC39A8, MCCC2, ADGRG6, APOL3, OSBPL7, SLC22A23, ARHGEF25, TAX1BP3, IDUA, MMP10, PGAP1, ILDR2, PRAC2, RNPEPL1, PCBD1, VIM, IMPDH2, PRKCA, CA12, DDIT3, CCN3, CCDC159, UGT2B10, TMEM232, GRIK1, COA4, CCNG2, SLC25A38, SEPHS1, RLF, IGSF5, TEAD2, CITED2, KATNB1, HECTD2, DAGLB, PELO, LRIG3, CCNL1, RIGI, FRY, FADS2, CCDC22, GPC3, S100P, AP3B2, GPNMB, BBLN, PFKFB2, SACK1D, ANKRD36B, ARHGAP32, DGKA, IMP3, ATP6V0E2, LYPLAL1, GPRIN1, NOTCH3, LCN12, PALLD, HECTD4, GRB7, SERPINH1, AP5Z1, MAPK8IP3, HPS6, REPS2, P2RY2, SARAF, ZCCHC18, PHLDA3, KNG1, SNRPA1, CECR2, SIPA1L2, MEX3A, TSPOAP1, HYAL3, FTSJ1, MID1, F12, THOP1, CCDC149, ALCAM, AEBP1, SEC11C, MICALL1, SSBP2, IFI27L2, ERBB2, ZDHHC17, SLC16A2, ULBP3, F5, STMN3, PCDHB11, HACD3, ECE1, IL1RN, HS1BP3, FUT9, VSTM2A, FFAR2, GLIPR1, ATP8B3, PWWP3A, MATCAP1, CCDC85A, RPS17, AURKA, L3MBTL1, ISM2, PLCXD1, ZNF704, MMEL1, CHCHD1, CNBD1, MYH10, CYP46A1, CNP, TES, NAB1, RNF217, IGF1R, PHLDB1, ZYG11A, NALF2, DSC1, GNG4, PCDHGB1, SPICE1, PCYOX1L, CIB1, LSM10, FOLH1, DDX39B, ODC1, CRYGS, SMOC2, SACS, ADAMTS1, P2RX2, DDIT4, IL1RAP, PCDHB5, MBOAT1, PNO1, CASP3, TUBB2A, VANGL2, TFF3, RAB30, SHROOM1, ATMIN, PRSS22, FKBP5, RSKR, GARNL3, ATP8A2, SERPINB6, SRCAP, GPS2, GASK1B, PYROXD2, PYM1, IRF9, C1R, ANKH, SLC25A33, MST1, LRP1, MPV17L2, SYNE2, TFEB, SCAMP3, MRPS7, TRPM4, DNAH10, NEURL1B, ARFIP1, SZT2, ECSIT, CPQ, COMMD8, STRADA, TRAF3IP2, RSRP1, NBPF10, ATXN7L1, SMIM14, MYH15, COPB1, ELFN2, TMEM140, SMIM29, COL27A1, PXMP2, GJC1, LRRC4C, HEXIM2, VAV3, ATP9B, CAPN2, LDHB, RFX6, CBR1, GNMT, ZDHHC14, CCDC124, ARSK, CALD1, ITPRIPL2, CTNNBIP1, PSTPIP2, TMEM258, CFAP44, BCL11B, C1QTNF3, CHMP4A, CA9, U2AF1, UBA52, NRBP2, UNC13C, RTTN, PLD1, ARHGEF40, CERCAM, PRSS1, CCDC167, GSN, ZNF581, RAC3, DUSP10, GPRC5B, CREB3L4, SNX11, UBC, GTF3C6, ASB9, ATP6V1D, PCDHGA5, EFHC1, SGMS1, ATP6V0B, PCDHB14, KALRN, RFX7, LTBP3, KLF7, CIAO2B, PPIB, RIC3, GNB2, KLK2, EFNB2, THBS4, GCNT1, KATNAL2, WLS, MAGEA4, DUSP2, THUMPD2, ST6GAL1, SDSL, KHDC4, DENND3, ALG10B, GLDC, C1S, SLC30A4, CDHR3, PRKCH, DUSP4, TUBG2, EMILIN3, SLC5A6, MED12L, CSTB, MRPS26, EIF4EBP3, SLC30A10, SAPCD2, SLC43A1, PSMD8, HRC, DEPDC1, FSTL1, VWA2, EDEM2, NHLRC3, ATF4, ZGRF1, YDJC, NRN1, TMEM135, PKNOX2, NBAS, DIABLO, REL, POLR2F, UBR4, GRK2, LEO1, TLNRD1, SERPINA1, TRAPPC6A, SAMD12, GPR155, OBSL1, NEDD4L, ARL4C, OAS2, MRPS35, FBXL15, ACSM1, COL9A2, GLIPR2, LAMTOR1, ELOVL7, NWD1, SAMD13, CCDC14, MAPK8IP2, CCDC180, TRABD, HLA-G, PFDN5, GGT6, SRSF8, ACY1, AFAP1L2, PNMA1, IL18R1, FAM229A, C1orf21, LENG8, TTC34, TAS2R4, CTH, RPS9, BCAR3, SPTAN1, SIAE, DYNC1H1, RHBG, PTPRT, CDK5RAP3, EBLN2, FHDC1, DHRS2, MSS51, SMARCD2, PAK1, SMARCE1, UBE2V1, GSTM3, P2RX4, PNKD, CYP3A5, QRFP, TIMM17B, GPR137C, RUMY2, LZTS3, ZNF598, WDFY2, CDK2AP2, ARHGAP8, SPACA6, C19orf53, SLC25A39, NFATC2, VAMP1, BCORL1, TMEM256, POU5F1B, POLE4, ZSWIM6, NEDD8, BLTP1, ATP7B, AHCY, AQP3, ABCB9, ZBTB3, UGT8, RRAS, STARD4, GGCT, GALNT14, SPTBN1, MZT1, PIGR, TRPC1, ACBD7, DSP, CNTN3, SERPINB8, FGFBP3, DDX3Y, MIIP, GPR63, RDH16, POU2F1, HS3ST1, ZNF524, TMOD4, IFIH1, SUSD6, SCD, NME5, SOCS2, FAM161B, KRT75, CACNA1D, NUDT22, SARNP, AHNAK2, BBS1, GSDMB, GPR161, GRB10, ZNF629, PDZD2, LIF, ZNF613, ZBED6, NUPR1, MAJIN, SLC25A25, RGS17, SMIM10L2A, COL5A1, FBXL7, FAU, JTB, SEMA3G, PIK3R2, PJVK, PRSS53, RSAD2, VAMP8, ENTPD7, CYB5R2, PGM2L1, PYGO1, SALL2, CAPN5, SHB, PEBP4, TMEM59L, PDE2A, SLC6A20, RORA, BHLHE40, ADAMTS3, TNFRSF10C, RAPGEF6, CRIM1, GNPTAB, RNF43, ADI1, MOCOS, PLEKHO1, WWTR1, L3MBTL3, TADA3, HTR6, UBE2J1, LRP6, ALKBH6, RHOD, SLC12A2, CELSR2, PGR, RIMS3, FAHD1, PRR15L, MT-CO3, NOTCH2, DNAJC3, CHD6, PDIA4, EOLA1, FER1L6, GUCY1A1, AP1B1, EML2, CA11, UGGT2, SRPRB, SANBR, PRUNE2, DDX47, STARD9, CTNNA3, LNPEP, ANO9, ATP10A, SLC30A1, NKTR, ITM2C, PCDHB15, TJP2, BET1L, SLC25A22, UPK3A, SLCO5A1, GPR158, LRRTM3, INHBB, COASY, AP2S1, GPC2, HTR2C, TUBA1C, CDH26, PLA2G4F, PRKAA2, CCDC83, IFITM2, RPSA, KIF14, PRKAB1, PBX1, GPX1, DNAH2, FAM177B, TMEM79, HS6ST3, PROS1, OPRL1, GADD45A, SNX8, SUSD2, BORCS6, KIAA0930, IRS1, PGAM5, SWI5, PRPH, KCTD5, HERC1, GTPBP6, HDHD5, MCRIP1, MUTYH, GTF3C1, MRPL14, SLC5A1, TFF1, SP6, DYNLRB1, TMEM250, A2ML1, ACOT1, RPLP0, PLEKHB2, FAM43A, CACNA1H, ADGRA3, EMID1, CYP2C9, YIF1B, SRGAP3, LRP2BP, FBLIM1, ZMAT1, POLM, TACC3, IL1R1, ANTKMT, SLC25A2, ARMCX4, PITPNA, COL7A1, TNFAIP8, ANK1, NLGN4Y, ADGRV1, PLEKHG4, SIX1, SAR1B, ACSL1, ABI2, ARHGDIG, ACAD10, ATP8B1, SEMA3F, RPS19BP1, DOCK4, TSHZ3, GDF15, SNAPC4, BRSK1, QRICH2, SMCO3, MT-CO1, RETREG1, MR1, PPP1R7, HSPE1, SEMA4D, AP1S1, SCRN1, PTBP2, CNGB3, SLC7A5, RBM26, UBE2S, RRP36, SLC2A10, ZBTB20, ZNF431, BCHE, CEACAM6, PARD6A, TTC6, DCXR, ANXA5, DBNDD1, TNS4, THAP2, MESP1, DPY30, TAFA2, SMIM3, PPP1R9A, SSR4, MALT1, TSPAN6, POC1A, MAGI3, COPZ1, ACTG1, NOMO1, SPCS3, PTPRK, UQCRFS1, RBM24, DFFB, NTN4, TPM1, PRR11, C16orf89, MTHFD2, LASP1NB, UBE2E2, SEMA6A, SEC61B, ALOX5, ECHDC2, ZNF284, GMPR, SDF2L1, CRISP3, TMTC1, CD163L1, NDUFC1, ARHGEF16, CAPN15, CEP290, LRIG2, ANO7, ARHGEF17, EZR, GVQW3, TFB2M, RNF114, GATD3, TIMM13, MRPL41, BSCL2, TMTC3, ADRA2A, ZFHX4, DNAJC10, ENDOG, SYT4, HID1, COL8A2, SLC25A5, ZYX, EIF1AY, TYRP1, TFPI, IKZF3, NDUFAF3, CLUL1, HFM1, LPIN1, FBN1, OSTC, WWC1, DDC, MYO9A, PCOLCE, CHP1, METRN, RPL4, NEIL1, DEPP1, CDC42EP1, METTL1, LAMTOR4, MCFD2, IRS2, EBF4, IER2, DNAJB9, KLF15, CTSK, TM4SF1, COL5A2, SLIT1, HAGH, HGD, PKP3, WNK3, PLA1A, GPR26, PDZK1IP1, COX14, TNC, ITGB4, SLC37A3, AKAP13, CPE, ITGA3, SELENOS, RASAL1, P3H2, PSPH, FKBP9, ISOC2, EIF4A1, DNAH6, QSOX1, DPY19L4, TNFRSF25, IQGAP1, TIMM17A, ALDH6A1, ENPP1, IFRD2, DAB1, NAT9, CLTA, AMTN, PCDHGA6, SMYD2, CDK18, BAZ2B, RBCK1, TRANK1, PYCR3, ANKHD1, MAP3K14, PHGDH, FAM174B, GDNF, SCAPER, ATOSB, HSBP1, NDUFA11, FBXO6, ETV1, PILRB, STK39, WDR77, FBXL2, NAALADL2, BTG2, STON2, ZNF738, SGO2, HLF, INSIG2, ATP10D, TRPT1, PSAT1, MECOM, MLST8, ATP5F1E, DTX4, MIGA1, TRAPPC1, BACE2, SLC30A3, BCAT1, COX7B2, KRABD2, NOTCH2NLC, POU5F2, FLYWCH2, NAALAD2, DAPK3, TTC21A, MAFG, TRIM26, FXR2, H2AJ, DEGS2, ZNF292, SIRT2, DNAL4, GLI3, LMNTD2, CHCHD5, TALDO1, LMO7, PACSIN2, TPM4, NCBP2AS2, CSAD, GSTA2, H2AZ1, CFAP70, CEBPD, ID3, TRIB3, NBEA, TACSTD2, LARGE2, AZGP1, SEC61G, COXFA4L2, MRPL10, PNPO, TVP23C, MPDZ, MAPK11, CENPW, CATSPERB, CLSTN1, SCD5, CAVIN1, YBX2, REEP1, LPIN3, CPEB2, PAXBP1, UNC5B, NBPF20, CNTD1, ASNS, BMP1, TSC22D3, CLMN, SERP1, TEF, SPTBN5, RAB32, H1-6, LTBP2, CCDC141, GALNT7, CLGN, ACSL5, FMNL3, DUS3L, ELL2, STX12, RRAGA, ITGA1, ZC3H6, TLE6, ASRGL1, BCAM, CYB561D2, ZNF117, IFIT2, STX5, KIF20A, CSGALNACT1, BAMBI, ISG20, DGAT2, VPS13B, PRR29, RNF41, DPY19L1, DEFB132, MCAT, TBCE, AEN, RAB1A, EGFR, DNASE2B, SLC35F6, PCDHB7, SLC16A6, AGR2, ICAM3, SPDEF, MS4A8, TARS1, CDHR1, DOC2A, C15orf61, CHKB, PCDHGA9, SLC39A7, SIRT6, VLDLR, TTLL6, CLSTN3, NPC1, PARM1, TUSC2, DDX60L, PRR16, MPP2, FOXC1, DDR1, AGT, MAP1A, EIF3H, ZNHIT2, TAS2R14, WNT3, ATM, AHNAK, PRAME, IFI35, SAT1, MMP12, ACAD11, CHST10, PCDHGA7, CDON, GIT1, LGI2, SPATC1L, H3C11, PRSS27, SKA1, SORD, BIRC5, GNG10, NFKBIE, GLYATL1, CCDC78, ENPP5, TBX15, NUDT16L1, PRTG, CACNA2D2, ZC3H12A, PUSL1, PCDHGA2, EDC3, CHRDL1, TMED9, ACAA2, SURF4, LRG1, MYBPC1, ADAT2, DNAH1, BCL6, GOT2, YRDC, TRABD2A, KDM4D, DOCK11, CCDC142, SORL1, VSTM2L, TSPAN7, MYO1C, CRELD2, BCL2L14, CDT1, DOHH, IVD, TAS2R19, PRAG1, BNIPL, PCDHGA1, LAMA5, FUT8, MISP, R3HCC1, KCNJ9, TNIK, LRRK1, SF3B5, SLC38A3, FBXL22, MYDGF, GALNT3, N4BP2L1, ARRDC4, BDP1, MYO1B, VWF, LUC7L, SLC12A4, POLG2, TJP3, CRYBG1, PLPP4, KIRREL1, PPP1CA, KANTR, CHMP4C, ADAM20, AMOTL2, ADAMTSL4, CCDC28B, KRT10, GARS1, PSMB5, RPLP1, B4GALNT1, LOC124903619, CIPC, UTY, MRPL46, TGFBR3L, ANAPC11, STX3, EIF3K, PGC, EEF2KMT, CELSR1, UCK1, SPRYD7, HSD17B14, PLA2G2F, PLP2, CPNE4, RABL2A, CHD1L, RNF145, ARHGAP27, SLC1A5, MDGA1, SLC25A42, EIF4EBP1, EPB41L3, FLNA, ADCY1, IZUMO4, ARHGEF10, FAR2, CYP1A1, NUBP1, LIPT1, NANOS1, GRIN2C, RNF122, IYD, RNF152, SLC16A7, LRRC7, JMJD7-PLA2G4B, SLC41A2, GLYATL2, CNBD2, BOC, TRPS1, EPHA5, SEPHS2, PERCC1, GALNT10, HDAC10, NANS, CIB2, PMVK, MRPL34, HEPACAM, WWC2, CYB561, DNAH8, ABHD4, S100A11, JPT2, COL18A1
Column: 44321_2026_490_MOESM3_ESM.xlsx-Dataset_EV3-hgnc

Genes (100): TRIM16, MYBL2, ASH2L, CREB3L1, E2F8, ARX, RBL1, NAT14, ZNF398, HES7, HDAC1, CDKN2A, ZNF512, ZNF563, ZNF496, TSC22D3, STAT6, PSMC3IP, ZNF3, ZNF613, E2F7, BMPR1A, CAMTA1, MXD3, GMEB1, CREB3L2, SPDEF, ZNF649, TFDP1, ZNF473, ZFAND3, ZNF367, ZFY, DNMT3B, RXRB, FOXN4, PITX1, SOX4, LHX6, BHLHE40, TCF19, SIM2, CREB3L4, PRKDC, ZNF250, RCOR2, ZNF519, ZSWIM3, ZNF71, ZNF350, ELK4, ZNF577, MYT1L, NR1D1, ZNF506, ZNF174, AR, ZNF34, RORC, TCEANC2, ZNF486, CTCF, NFKB1, ZFX, NKX3-1, AFF4, PGBD1, HOXB13, SIN3A, TAF7, NFE2L1, NR2F2, GRHL1, KLF10, PITX2, MYBL1, IRF2, E2F2, VSX1, ATAD2, NKX2-3, IRF6, NFATC3, KLF9, ZFP2, RCAN1, ZC3H12A, ZNF425, MESP1, GRHL2, IFT57, ZNF101, FOXO3, E2F3, XBP1, TSC22D1, TULP4, BHLHA15, ZC3HC1, ZNF77
Column: 44321_2026_490_MOESM3_ESM.xlsx-Dataset_EV10-Gene

Genes (30): SOX4, ZNF124, TFDP1, TCEANC2, ETS2, DNMT3B, ATAD2, PCGF6, MYBL1, ASH2L, E2F3, E2F2, SCML2, ZNF584, NFXL1, ZNF398, GMEB1, RBL1, ZNF473, ZNF519, ZNF623, NAT14, ZNF77, CBX2, ZNF343, ZNF695, TBXT, ZKSCAN5, ZNF250, PSMC3IP
Column: 44321_2026_490_MOESM3_ESM.xlsx-Dataset_EV11-TFs_up_in_IKO

Genes (18): ORC6, CDC20, UBE2T, EXO1, ANLN, MKI67, CCNB1, CEP55, KIF2C, MELK, NUF2, PTTG1, RRM2, TYMS, CENPF, BIRC5, NDC80, UBE2C
Column: 44321_2026_490_MOESM3_ESM.xlsx-Dataset_EV11-Basal

Genes (29): SEC11C, SCG3, SYT11, SVOP, KCND2, PCSK1, MTCL3, CAND2, KIAA0408, ETV5, ST8SIA3, KCNB2, RGS7, MAP10, NRSN1, GNAO1, SEM1, TRIM9, CARMIL3, JAKMIP2, DNMT1, BRINP1, SEZ6, MYCN, AURKA, EZH2, PROX1, ASXL3, GPX2
Column: 44321_2026_490_MOESM3_ESM.xlsx-Dataset_EV11-Up_in_NEPC_Beltran

Genes (120): ECT2, CASP8AP2, RBL1, TACC3, EI24, BUB1, DBF4, CDC20, BIRC5, ANAPC5, PERP, RFC5, MCM5, RAD51AP1, DNMT1, KIF23, H2AZ1, NAP1L1, CKAP2, MRE11, PCNA, SLBP, KIF20A, KPNA2, TARDBP, NUSAP1, TFDP1, CCNF, HMGB2, TRIP13, ASF1B, MCM7, CDC6, RFC2, CENPA, DCK, CDCA3, ANP32B, CBX5, AURKB, CDT1, E2F1, CHEK1, TOP2A, MSH2, HMGN2, CCNA2, TMPO, BRCA2, RRM1, RAD51, MCM2, POLD1, ERCC5, GMNN, PRDX4, CDKN3, CDCA8, PLTP, TUBGCP3, RACGAP1, KIF22, WDHD1, EZH2, HAT1, MCM3, NEK2, PDCD6IP, FOXM1, PRIM1, LIG1, DEK, TYMS, UPF3B, KIF11, CDC45, USP1, CKS2, ORC6, HMGA2, MCM4, REV3L, HMGN1, CDC25C, XRCC1, RPA1, BRCA1, CCNB2, WAC, RRM2, MKI67, HMGB3, TOPBP1, ATM, CCNE2, LBR, RAD21, NASP, FEN1, SLK, KIF2C, STMN1, MAD2L1, RBBP4, GTSE1, EIF4A2, CHAF1B, TTK, PLK4, PSIP1, PLK1, CCNE1, DTYMK, CDK2, AURKA, DDIT4, CCNB1, TK1, PPRC1, DNAJC9
Column: 44321_2026_490_MOESM3_ESM.xlsx-Dataset_EV11-Up_in_RB1_loss_Ertel

Genes (9): KLK3, FKBP5, PMEPA1, STEAP4, PLPP1, ALDH1A3, KLK2, NKX3-1, TMPRSS2
Column: 44321_2026_490_MOESM3_ESM.xlsx-Dataset_EV11-AR_induced_Nelson_Hieronymus

Genes (7): LMNB1, AKR1C3, RAD51AP1, FANCI, OPRK1, MCM7, CCN3
Column: 44321_2026_490_MOESM3_ESM.xlsx-Dataset_EV11-AR_repressed_Cai_Balk

Genes (496): TXN, BEND4, UQCC2, CCDC138, SLC27A5, IGBP1, PKP3, HOXC6, UGT2B4, NHP2, ZP3, ATP2C1, ERG, TMEM106C, C15orf61, DCAF13, MPST, SLC25A5, VSTM2L, DDT, SERINC5, PRAC2, ALDH18A1, LRRC8D, CMSS1, ECI2, TMEM181, URB2, TNFRSF19, TBX1, XAB2, SAMD5, PAM16, FBXL8, RABGGTB, IRAK1, GMDS, TC2N, LYRM4, FAM234B, NKAIN1, HID1, SHMT2, PDHB, SERHL2, ZNF622, FAM222A, SLC25A33, MIPEP, FMC1, PTK6, MTARC1, DNPH1, PAQR4, MANEAL, AIMP2, ZNF385B, ACLY, UQCRQ, EIF4EBP1, COX16, SP5, PODXL2, EMB, BLOC1S4, RAPGEF4, CRISP3, PPA1, MAP2, ANO7, CGREF1, SPINK1, FAM110B, HSPD1, TMEM97, LRRC75A, NCBP2AS2, TOMM5, EPHA10, FGFRL1, UQCC3, TIMM13, FRK, APBA2, TRPV6, EPCAM, THNSL1, CADM1, ERGIC1, ASPHD1, POLR1G, NDUFC1, RBIS, DNASE2B, TIMM8B, CCNG1, EXOSC5, MEX3A, CYB5A, MCCC2, NSMCE1, ARHGDIG, ZNF697, RPF2, CACNA1D, SMYD2, ERCC1, SEC23B, ACSM3, PYM1, ALDH3B2, PYCR1, ECHS1, PLEKHH1, PPP1R14B, GGACT, EPHB3, RCC1, ARFGEF3, MYO6, PLPP1, PPIF, CCT6A, NUDT8, EPN3, DLX1, PDP1, YRDC, TRPM2, PABPC1, TESMIN, C8orf34, RSL1D1, SLC7A11, TWNK, MZT2B, BAIAP3, TBC1D30, LEF1, MYL5, SLC39A4, PRR7, TXNRD3, PDIA2, GDF15, FAM3B, SMIM1, NLE1, SLITRK4, CDC14A, UCK2, ABCC4, TXNDC17, CDON, CHCHD5, ELOVL2, RRS1, BICD1, PPM1H, HSPE1, PKIB, PRR36, EEF2, MARCKSL1, NOP10, THAP4, ARFIP2, ACSS1, CRACR2B, DNAH5, MACIR, TOM1L1, SAPCD2, RPGRIP1L, FAM162A, RFX3, C12orf56, MB, NBEAL1, SOX14, MMEL1, PHB2, CASKIN1, SLC43A1, ABCG1, P4HTM, CRYL1, CPNE7, OR51E2, SYNGR2, ATOX1, C2orf72, EIF3E, PTPRT, PPM1E, PAIP2B, RAB17, GPR160, ADAMTSL1, TP53, RALBP1, CORO1B, AKR1A1, NME1, DNAJC19, ETFA, POLD2, CFAP65, POLR1D, RUVBL1, GGCT, SIM2, DBNDD1, RGS10, KLK3, COA7, RNF144A, NAALADL2, PFDN4, ODC1, TUBB2A, MAP7, PUS7, CMC1, GJB1, PSD3, GAL, TOP2A, PIGZ, ATP5MC3, MATK, RACK1, MAZ, EIF2A, CHRM3, KIAA1549, SEC61G, IPO4, FASN, MESP1, PIAS2, ZNF30, NDUFV2, GATA2, BTF3L4, CAB39L, DNAJC4, FZD8, ONECUT2, CCDC110, REXO2, EIF4EBP3, MYEF2, SLC25A22, FOLH1, TFF3, EIF3H, SFXN4, MIOS, SDK1, APOF, PCBD1, COX6C, PLA2G7, SLC33A2, SSR2, PUM3, CST1, TIMM9, FEV, GABRB3, POLDIP2, SMPDL3B, NDUFAF8, NLN, UQCRH, HOXB13, TAF9, DPH2, H1-2, FBXO25, CREB3L4, TGM3, BYSL, CFAP68, SLC25A6, FNDC10, AHCY, CLTA, DPH5, MAPK9, C19orf81, HPN, CKS2, SURF2, TRIM36, GNPNAT1, PHGR1, NPM1, SLC6A8, SYT7, AFMID, TRAPPC6A, ZNF229, CCT5, MAPT, H2AC25, GRHL2, ROMO1, NME2, TPD52, ELAVL2, MPC2, KLK4, TMEM38B, SLC25A42, EEF1AKMT3, NETO2, TRUB2, TTC36, SND1, TRPM4, MSI1, PDLIM5, RPP40, CDCA3, COA4, SMIM31, SPDEF, RNF43, HAGHL, PPIA, KIF22, ENOPH1, ZNF511, GNL3, PPAT, FKBP4, BCKDHB, ZIC2, IMPDH2, MAPK12, PCCB, C6orf120, SERGEF, ADSL, ACSM1, FOXD1, ATP8A2, GTF2H5, NIPSNAP1, KLK2, SMKR1, TMEM52, PHKA1, LYPLA1, CCT3, SFTPA2, ATP6V0E2, SLIRP, TMEM256, SORD, TMED3, ASIC1, GCNT1, GLYATL1, TSPAN1, RNF157, MGST2, POLR2H, MAPKAPK3, CCDC86, ZNF614, BRI3BP, FOXA1, ZDHHC11, C1QBP, MICAL2, ST14, BOP1, AMACR, TFPT, PAICS, CD24, CLDN3, FABP5, ABHD2, PABPC1L2B, RAB3D, MCRIP2, PLA2G4C, RHPN1, MS4A8, IVD, NPM3, NONO, MDH2, NOP16, SMCO4, SLC19A1, GOLM1, SMIM22, TMTC4, RPUSD1, LUZP2, CLP1, TDRD1, SERP1, NDUFA2, EIF3B, ZNF761, SMIM32, FNIP2, CCDC57, SLIT1, CFAP90, RAB3B, NEK5, BRSK2, GLO1, ECI1, KRT18, PCSK6, PTPRN2, MIF, HILPDA, LDLRAD3, CKAP2, SLC25A10, IQANK1, TRIB3, KNSTRN, GALK2, MARS2, PPP1R1B, TMEM132A, TMEM134, TMSB15A, CD320, B3GAT1, ACTR3B, SLC25A39, RAC3, POM121C, RAN, GTF3C6, STX19, SBK1, LRRC26, QTGAL, CBLC, AGR2, SLC6A11, NDUFB1, FKBP11, SEPTIN3, ZDHHC9, MAL2, ARPC3, PRAC1, GTPBP6, POLR2L, NCALD, EEF1AKMT4, APRT, TXNL4A, NDUFA7, TCEA3, NOA1, CPNE4, NKX3-1, TMEM238, REPS2, SARDH, ZDHHC11B, SRM, COLEC12, ATP5MC2, SDSL, PTRHD1, CERS1, IRX4, CSKMT, NME4, SLC38A11, RORC, SRARP, B4GALNT4, SHISA2, NACA, TM7SF2, CMPK1, PNKP, CANT1, ALKBH2, TOX3
Column: 44321_2026_490_MOESM3_ESM.xlsx-Dataset_EV14-Tumour

Paper: PMC13658804 (part 2 of 4)
